Paper: PMC13641209 (part 1 of 2)
Gene lists read by software from the paper's tables and supplementary files (Rummagene). Names were converted to human gene symbols, whatever the organism studied; row order is not kept.

Column: iovs-67-11-53_s005.xlsx-Expansion_-_Skipped_Exon-Unnamed_1
Genes (648): AACS ABCA5 ABHD18 ABHD5 ABI3BP ACOT9 ACSL1 ACSL3 ACSS2 ACTN4 ADGRL1 ADGRL2 AFDN AFF1 AFMID AHCTF1 AIFM3 AKAP11 AKAP9 AKT1 AKT2 ALDH5A1 AMBRA1 AMPD2 ANK1 ANKHD1-EIF4EBP3 ANKRD10 ANKRD36 ANKRD6 ANXA2 AOPEP AP2A2 AP2M1 AP3D1 APBB3 APC APIP APLF ARFGEF2 ARHGAP23 ARHGEF10L ARID4A ARL16 ARMC9 ARMCX2 ARMCX4 ARMH3 ARRDC3 ARVCF ASL ATG13 ATG7 ATOSA ATP6V0A2 ATP7A ATP9B ATXN1 ATXN2 ATXN2L ATXN7 AUH AXIN1 BAZ2A BAZ2B BCAR1 BCL3 BCL6 BCL9L BDP1 BEX4 BLOC1S6 BLTP1 BLTP3B BNIP2 BPTF BRAF BRD1 BROX BRWD1 BTN2A1 BZW2 C16orf46 C1orf54 CACNB4 CADM1 CAMTA2 CAPN7 CARD19 CARM1 CASK CC2D1A CCDC134 CCDC144A CCDC148 CCDC82 CCNL2 CCNT1 CCNT2 CCT6B CD300A CD46 CD59 CDC27 CDK10 CDK2 CDK5RAP2 CDON CDS1 CEMIP CENPT CEP192 CEP350 CEP43 CEP70 CHFR CLASP1 CLK1 CMTM7 CNEP1R1 CNOT1 CNOT2 COA8 COG4 COL12A1 COL4A3 COL8A1 CPEB4 CPLANE1 CREBBP CRIM1 CSF1 CSGALNACT2 CTDP1 CUL5 DCAF10 DCAF6 DCAF8 DCLRE1C DCP2 DDB2 DDHD2 DDI2 DDR1 DDX42 DEF8 DENND1A DESI2 DHX32 DLG1 DLST DMPK DMWD DNAAF2 DNAAF9 DNAJB6 DNAJC19 DNAJC27 DNALI1 DNMT1 DOCK5 DONSON DOP1A DSTYK DTNBP1 DYNC2H1 DYNLL1 DYNLRB1 EED EFHD2 EFNA1 EGLN1 EGLN2 EHMT1 EIF5 ELMO2 ELMOD3 ELOC ELP2 ENO1 ENTR1 EP400 EPB41L1 EPHA4 EPS15 ERF ETNPPL EXOC1 EYA3 FAM13B FAM193A FAM221A FAM53C FARP1 FARP2 FBXO41 FGFR1 FGFR1OP2 FHL2 FLOT1 FLOT2 FLT3LG FN1 FNDC3A FNDC4 FNIP1 FOXK2 FRMPD1 FRYL FUS FZD6 GATAD2A GBA2 GCLM GCOM1 GEMIN8 GGA3 GIGYF1 GIT2 GLMP GLUL GNE GOLGA2 GOLT1B GPBP1L1 GRB7 GSKIP GTF2IRD2B GTF3A HDAC8 HDLBP HEATR3 HIRA HIVEP2 HLA-DPA1 HM13 HNRNPAB HNRNPH3 HP1BP3 HPS5 IFIT2 IFT22 IGBP1 IGF2BP2 IKBIP IL17RC ILF3 INF2 ING3 IP6K2 IQCB1 IRF1 IRF3 IRF9 IST1 ITGA10 ITGA2 ITGA6 ITGB4 ITPRID2 IVNS1ABP KANK2 KATNAL2 KCTD20 KDM2A KDSR KHDRBS2 KHNYN KIAA0232 KIF13A KIF13B KIF3A KIFC3 KIN KLC1 KNOP1 KPNB1 LAMP2 LAMTOR3 LARS2 LDLR LETMD1 LLGL2 LRRC43 LRRC8E LSS LUC7L2 LYRM1 MACF1 MAEA MAGI2 MAGI3 MAN1C1 MAP2K7 MAP7D1 MAPK7 MAPK8IP3 MAPK9 MAX MBD2 MBD5 MBNL1 MBNL2 MBTD1 MCL1 MED12L MED13 MED21 MED25 MEGF6 MEGF8 MFSD8 MICAL3 MIMS1 MINK1 MIS12 MKNK1 MKRN2 MLLT10 MLX MLXIP MMAB MNMIP1 MOCS1 MOK MPC1 MPRIP MRI1 MROH1 MROH7 MSANTD4 MTA1 MTDH MTERF4 MTF2 MTIF3 MTMR14 MTNAP1 MTO1 MTX3 MVK MYCBP2 MYEF2 MYO10 MYO18A MYO6 MYSM1 NAA35 NAB2 NABP1 NAPB NARS1 NAV1 NCKAP5L NCOA6 NDUFAF5 NEIL2 NEU1 NFIC NFIX NGLY1 NHLRC3 NHSL1 NKTR NOL8 NOP58 NPC1 NSUN2 NUBP1 NUMA1 NUP58 NVL OFD1 OGA OPN3 ORMDL1 OSBP OSBPL3 OXR1 P3H1 PABIR2 PABPC4 PAQR3 PARP2 PBRM1 PCM1 PCNX2 PDE8A PDK1 PDPR PDXDC1 PDZD11 PEDS1 PELI3 PER1 PER2 PER3 PEX5 PFKFB4 PGBD1 PGM3 PHACTR2 PHACTR4 PHETA1 PHF11 PHF20L1 PHF21A PHKA1 PHTF2 PHYKPL PI4K2A PI4KB PIBF1 PICALM PICK1 PIGS PITPNB PITPNM2 PLAGL1 PLAT PLCB4 PLEKHA2 PLEKHM2 PLK3 PLSCR3 PLXNB2 PML PNISR POLB POLR1A POLR1C POMGNT2 POMT1 PPFIBP1 PPIF PPP1R12B PPP1R13B PPP1R7 PPP2R5C PPP6R2 PPRC1 PPT2 PRKCD PRKRIP1 PRRC2C PSAP PSME3IP1 PSMG1 PTBP1 PTBP2 PTPN13 PTPRS PXYLP1 R3HDM2 RAB17 RAB28 RAD50 RAN RARB RARS2 RBM10 RBM23 RBM48 RBM5 RC3H1 RCN3 RELB RFFL RGN RIF1 RIMKLB RMP64 RNF121 RNF14 ROGDI RPAIN RPP38 RPRD1A RPRD2 RPS25 RPS6KB2 RPUSD1 RRP12 RSRP1 RUFY1 RUNX1T1 SAMD9L SAP130 SAP30BP SAT2 SBF1 SCAMP5 SCARB1 SCMH1 SCPEP1 SDCCAG8 SEC14L1 SEC16A SEC31A SEC31B SECISBP2 SENP5 SF1 SH3PXD2A SIK3 SLC20A1 SLC22A4 SLC30A5 SLC35A3 SLC35F5 SLC50A1 SLMAP SMC5 SMCHD1 SMURF1 SNRNP70 SNX14 SNX25 SOCS7 SORBS1 SORBS2 SORBS3 SOS1 SPATS2 SPEN SPG7 SPIN1 SRP9 SRPK2 SSBP3 SSH1 STAT2 STAT6 STK36 SUCO SUN2 SUPT20H SYNGAP1 TACC1 TAF11 TAPBP TASOR2 TBC1D13 TBC1D2B TCERG1 TCOF1 TCTN3 TEAD1 TENT2 TEPSIN THAP6 THUMPD2 TIAL1 TLE4 TM7SF3 TMEM106C TMEM14B TMEM178A TMEM234 TMEM25 TMEM263 TMEM41A TMEM63B TMEM87A TMEM9B TMTC4 TNFRSF12A TNIK TNRC6A TNRC6C TOGARAM1 TP53BP1 TP53I13 TRAPPC2 TRAPPC6A TRIM11 TRIM26 TRIM28 TRIM33 TRIM5 TRNAU1AP TSC1 TSLIG1 TSPOAP1 TSPYL2 TTBK2 TTF1 UBAP2L UBE2Z UBN1 UQCRH USP12 USP19 USP28 USP34 USP54 VCF1 VEGFA VEPH1 VEZT VLDLR VPS39 VRK3 WASF3 WASHC4 WDFY3 WDR19 WNK1 WSB1 WWP1 YBX3 YEATS2 YIPF1 ZBTB7B ZC3H18 ZDHHC6 ZFAND2B ZFX ZIM2 ZMYND8 ZNF121 ZNF160 ZNF185 ZNF232 ZNF254 ZNF260 ZNF28 ZNF280D ZNF34 ZNF35 ZNF350 ZNF384 ZNF385A ZNF394 ZNF410 ZNF426 ZNF451 ZNF618 ZNF641 ZNF644 ZNF653 ZNF654 ZNF676 ZNF761 ZNF776 ZNF778 ZNF846 ZNF880 ZNF91

Column: iovs-67-11-53_s005.xlsx-Expansion_-_Skipped_Exon-Unnamed_2
Genes (650): AACS ABCA5 ABHD18 ABHD5 ABI3BP ACOT9 ACSL1 ACSL3 ACSS2 ACTN4 ADGRL1 ADGRL2 AFDN AFF1 AFMID AHCTF1 AIFM3 AKAP11 AKAP9 AKT1 AKT2 ALDH5A1 AMBRA1 AMPD2 ANK1 ANKHD1-EIF4EBP3 ANKRD10 ANKRD36 ANKRD6 ANXA2 AOPEP AP2A2 AP2M1 AP3D1 APBB3 APC APIP APLF ARFGEF2 ARHGAP23 ARHGEF10L ARID4A ARL16 ARMC9 ARMCX2 ARMCX4 ARMH3 ARRDC3 ARVCF ASL ATG13 ATG7 ATOSA ATP6V0A2 ATP7A ATP9B ATXN1 ATXN2 ATXN2L ATXN7 AUH AXIN1 BAZ2A BAZ2B BCAR1 BCL3 BCL6 BCL9L BDP1 BEX4 BLOC1S6 BLTP1 BLTP3B BNIP2 BPTF BRAF BRD1 BROX BRWD1 BTN2A1 BZW2 C16orf46 C1orf54 CACNB4 CADM1 CAMTA2 CAPN7 CARD19 CARM1 CASK CAST CC2D1A CCDC134 CCDC144A CCDC148 CCDC82 CCNL2 CCNT1 CCNT2 CCT6B CD300A CD46 CD59 CDC27 CDK10 CDK2 CDK5RAP2 CDON CDS1 CEMIP CENPT CEP192 CEP350 CEP43 CEP70 CHFR CLASP1 CLK1 CMTM7 CNEP1R1 CNOT1 CNOT2 COA8 COG4 COL12A1 COL4A3 COL8A1 CPEB4 CPLANE1 CREBBP CRIM1 CSF1 CSGALNACT2 CTDP1 CUL5 DCAF10 DCAF6 DCAF8 DCLRE1C DCP2 DDB2 DDHD2 DDI2 DDR1 DDX42 DEF8 DENND1A DESI2 DHX32 DLG1 DLST DMPK DMWD DNAAF2 DNAAF9 DNAJB6 DNAJC19 DNAJC27 DNALI1 DNMT1 DOCK5 DONSON DOP1A DSTYK DTNBP1 DYNC2H1 DYNLL1 DYNLRB1 EED EFHD2 EFNA1 EGLN1 EGLN2 EHMT1 EIF5 ELMO2 ELMOD3 ELOC ELP2 ENO1 ENTR1 EP400 EPB41L1 EPHA4 EPS15 ERF ETNPPL EXOC1 EYA3 FAM13B FAM193A FAM221A FAM53C FARP1 FARP2 FBXO41 FGFR1 FGFR1OP2 FHL2 FLOT1 FLOT2 FLT3LG FN1 FNDC3A FNDC4 FNIP1 FOXK2 FRMPD1 FRYL FUS FZD6 GATAD2A GBA2 GCLM GCOM1 GEMIN8 GGA3 GIGYF1 GIT2 GLMP GLUL GNE GOLGA2 GOLT1B GPBP1L1 GRB7 GSKIP GTF2IRD2B GTF3A HDAC8 HDLBP HEATR3 HIRA HIVEP2 HLA-DPA1 HM13 HNRNPAB HNRNPH3 HP1BP3 HPS5 IFIT2 IFT22 IGBP1 IGF2BP2 IKBIP IL17RC ILF3 INF2 ING3 IP6K2 IQCB1 IRF1 IRF3 IRF9 IST1 ITGA10 ITGA2 ITGA6 ITGB4 ITPRID2 IVNS1ABP KANK2 KATNAL2 KCTD20 KDM2A KDSR KHDRBS2 KHNYN KIAA0232 KIF13A KIF13B KIF3A KIFC3 KIN KLC1 KNOP1 KPNB1 LAMP2 LAMTOR3 LARS2 LDLR LETMD1 LLGL2 LRRC43 LRRC8E LSS LUC7L2 LYRM1 MACF1 MAEA MAGI2 MAGI3 MAN1C1 MAP2K7 MAP7D1 MAPK7 MAPK8IP3 MAPK9 MAX MBD2 MBD5 MBNL1 MBNL2 MBTD1 MCL1 MED12L MED13 MED21 MED25 MEGF6 MEGF8 MFSD8 MICAL3 MIMS1 MINK1 MIS12 MKNK1 MKRN2 MLLT10 MLX MLXIP MMAB MNMIP1 MOCS1 MOK MPC1 MPRIP MRI1 MROH1 MROH7 MSANTD4 MTA1 MTDH MTERF4 MTF2 MTIF3 MTMR14 MTNAP1 MTO1 MTX3 MVK MYCBP2 MYEF2 MYO10 MYO18A MYO6 MYSM1 NAA35 NAB2 NABP1 NAPB NARS1 NAV1 NCKAP5L NCOA6 NDUFAF5 NEIL2 NEU1 NFIC NFIX NGLY1 NHLRC3 NHSL1 NKTR NOL8 NOP58 NPC1 NSUN2 NUBP1 NUMA1 NUP58 NVL OFD1 OGA OPN3 ORMDL1 OSBP OSBPL3 OXR1 P3H1 PABIR2 PABPC4 PAQR3 PARP2 PBRM1 PCM1 PCNX2 PDE8A PDK1 PDPR PDXDC1 PDZD11 PEDS1 PELI3 PER1 PER2 PER3 PEX5 PFKFB4 PGBD1 PGM3 PHACTR2 PHACTR4 PHETA1 PHF11 PHF20L1 PHF21A PHKA1 PHTF2 PHYKPL PI4K2A PI4KB PIBF1 PICALM PICK1 PIGS PITPNB PITPNM2 PLAGL1 PLAT PLCB4 PLEKHA2 PLEKHM2 PLK3 PLSCR3 PLXNB2 PML PNISR POLB POLR1A POLR1C POMGNT2 POMT1 PPFIBP1 PPIF PPP1R12B PPP1R13B PPP1R7 PPP2R5C PPP6R2 PPRC1 PPT2 PRKCD PRKRIP1 PRRC2C PSAP PSME3IP1 PSMG1 PTBP1 PTBP2 PTPN13 PTPRS PXYLP1 R3HDM2 RAB17 RAB28 RAD50 RAN RARB RARS2 RBM10 RBM23 RBM48 RBM5 RC3H1 RCN3 RELB RFFL RGN RIF1 RIMKLB RMP64 RNF121 RNF14 ROGDI RPAIN RPP38 RPRD1A RPRD2 RPS25 RPS6KB2 RPUSD1 RRP12 RSRP1 RUFY1 RUNX1T1 SAMD9L SAP130 SAP30BP SAT2 SBF1 SCAMP5 SCARB1 SCMH1 SCPEP1 SDCCAG8 SEC14L1 SEC16A SEC31A SEC31B SECISBP2 SENP5 SF1 SH3PXD2A SIK3 SLC20A1 SLC22A4 SLC30A5 SLC35A3 SLC35F5 SLC50A1 SLMAP SMC5 SMCHD1 SMURF1 SNRNP70 SNX14 SNX25 SOCS7 SORBS1 SORBS2 SORBS3 SOS1 SPATS2 SPEN SPG7 SPIN1 SRP9 SRPK2 SSBP3 SSH1 STAT2 STAT6 STK36 SUCO SUN2 SUPT20H SYNGAP1 TACC1 TAF11 TAPBP TASOR2 TBC1D13 TBC1D2B TCERG1 TCOF1 TCTN3 TEAD1 TENT2 TEPSIN THAP6 THUMPD2 TIAL1 TLE4 TM7SF3 TMEM106C TMEM14B TMEM178A TMEM234 TMEM25 TMEM263 TMEM41A TMEM63B TMEM87A TMEM9B TMTC4 TNFRSF12A TNIK TNRC6A TNRC6C TOGARAM1 TP53BP1 TP53I13 TRAPPC2 TRAPPC6A TRIM11 TRIM26 TRIM28 TRIM33 TRIM5 TRNAU1AP TSC1 TSLIG1 TSPOAP1 TSPYL2 TTBK2 TTF1 UBAP2L UBE2Z UBN1 UQCRH USP12 USP19 USP28 USP34 USP54 VCF1 VEGFA VEPH1 VEZT VLDLR VPS39 VRK3 WASF3 WASHC4 WDFY3 WDR19 WNK1 WSB1 WWP1 YBX3 YEATS2 YIPF1 ZBTB7B ZC3H18 ZDHHC6 ZFAND2B ZFX ZIM2 ZMYND8 ZNF121 ZNF160 ZNF185 ZNF197 ZNF232 ZNF254 ZNF260 ZNF28 ZNF280D ZNF34 ZNF35 ZNF350 ZNF384 ZNF385A ZNF394 ZNF410 ZNF426 ZNF451 ZNF618 ZNF641 ZNF644 ZNF653 ZNF654 ZNF676 ZNF761 ZNF776 ZNF778 ZNF846 ZNF880 ZNF91

Column: iovs-67-11-53_s005.xlsx-Expansion_-_A3SS-Unnamed_1
Genes (128): ABCD4 ABHD17C ABLIM1 ACSL3 ALCAM AMPD2 ANKRD13A ANKRD42 AP4M1 AP5Z1 ARNT ASDURF ASH2L BCL3 BEND5 BMP1 BRD1 CCS CLK1 CNOT2 COL12A1 CXXC1 DDX5 DDX60L DGKA DNMT3A DVL3 EFHC1 EFNA1 EIF3B EIF4G1 EMC9 EPHB4 FANK1 FAU GATAD2A GGCX GMEB1 GPI HEATR3 HSBP1L1 HTD2 HYI IFITM2 IKZF5 INVS IRF9 KANK2 KIF7 KLC2 KTN1 L3MBTL3 LLGL2 MAGI1 MAN1B1 MAPDA MAPK10 MECR MFN1 MLX MPV17 MRE11 MRPS22 MTMR2 NAPB NAT9 NECAB3 NEU1 OFD1 OSBPL8 PALB2 PCGF3 PCNX3 PER1 PHF1 PICALM PIH1D1 PLCD4 PSIP1 PTBP2 PTOV1 RAB11FIP3 RAN RANGAP1 RBM5 RIOX2 RIPOR1 RNF181 RPS6KB2 RSRP1 RUNDC1 SAT2 SCMH1 SEC24B SH3BP2 SLC2A1 SLC43A3 SLC44A1 SNX14 SPEN SRSF5 STRN4 SUGP2 SYNE2 SYNGAP1 TAF11 TAF1D TM2D2 TMEM138 TNIP1 TOP1 TREX2 TRIM33 TRIM66 TUBGCP4 U2AF1L4 UBA5 UBAP2L USP19 USP36 WSB1 YY1AP1 ZMIZ2 ZNF23 ZNF33B ZNF521 ZNF557 ZNF618

Column: iovs-67-11-53_s005.xlsx-Expansion_-_A3SS-Unnamed_2
Genes (129): ABCD4 ABHD17C ABLIM1 ACSL3 ALCAM AMPD2 ANKRD13A ANKRD42 AP4M1 AP5Z1 ARNT ASDURF ASH2L BCL3 BEND5 BMP1 BRD1 CCS CLK1 CNOT2 COL12A1 CXXC1 DDX5 DDX60L DGKA DNMT3A DVL3 EFHC1 EFNA1 EIF3B EIF4G1 EMC9 EPHB4 FANK1 FAU GATAD2A GGCX GMEB1 GPI HEATR3 HSBP1L1 HTD2 HYI IFITM2 IKZF5 INVS IRF9 KANK2 KIF7 KLC2 KTN1 L3MBTL3 LLGL2 MAGI1 MAN1B1 MAPDA MAPK10 MECR MFN1 MLX MPV17 MRE11 MRPS22 MTMR2 NAPB NAT9 NECAB3 NEU1 OFD1 OSBPL8 PALB2 PCGF3 PCNX3 PER1 PHF1 PICALM PIH1D1 PLCD4 PSIP1 PTBP2 PTOV1 RAB11FIP3 RAN RANGAP1 RBM5 RIOX2 RIPOR1 RNF181 RPS6KB2 RSRP1 RUNDC1 SAT2 SCMH1 SEC24B SH3BP2 SLC2A1 SLC43A3 SLC44A1 SNX14 SPEN SRSF5 STRN4 SUGP2 SYNE2 SYNGAP1 TAF11 TAF1D TM2D2 TMEM138 TNIP1 TOP1 TREX2 TRIM33 TRIM66 TUBGCP4 U2AF1L4 UBA5 UBAP2L USP19 USP36 WSB1 YY1AP1 ZMIZ2 ZNF197 ZNF23 ZNF33B ZNF521 ZNF557 ZNF618

Column: iovs-67-11-53_s005.xlsx-Expansion_-_A5SS-Unnamed_1; iovs-67-11-53_s005.xlsx-Expansion_-_A5SS-Unnamed_2
Genes (127): ABCA10 AGER AMPD2 ANKRD36 APEH ASPSCR1 ATP11B BAG6 BCL3 BCL9 BZW2 C16orf46 C2orf92 C9orf78 CA12 CARD19 CCNT2 CDV3 CEMIP CENPT CHD9 CIAO3 CRY2 CTNND1 CTSK CYP24A1 DEAF1 ENO1 EXOSC2 FLOT1 FMNL2 FSTL1 GCFC2 GDAP1 GEMIN2 GNL3 GORAB GPS2 GSTM2 HERC1 HEXA HIF1AN HM13 HMGB1 HNRNPA1 HNRNPH3 HOOK2 IDH3B IFTAP IQCB1 IRF1 KANK2 LYPLA1 MAN2A2 MAP3K6 MIS12 MORC2 MRPL55 MTCH1 MTERF1 MYO19 NABP1 NCOA7 NECAB3 NELFCD NOP56 NTAN1 P4HB PACS2 PIAS3 PLEKHH1 PLK3 PLPP5 PLSCR3 PNISR PRKRA PRP4K PSEN1 PSMC3IP PTBP2 PTBP3 PVR RAB11FIP1 RAF1 RANBP10 RASL11A RPL27 RPP30 RPS6KB2 RTEL1 SAT2 SCAF8 SCNN1A SCRIB SEPTIN4 SETD2 SFSWAP SIN3A SLC20A1 SLC25A1 SLC25A37 SLC4A11 SLC4A3 SNRNP70 SOD2 SPINT1 STK11IP TAF1C TCF4 TGFB1 THAP5 TM2D3 TMEM106C TOP2B TRA2B TSPYL2 TTC19 TTF1 UNC45A VLDLR WDR18 WDR4 ZNF160 ZNF165 ZNF384 ZNF550 ZZEF1

Column: iovs-67-11-53_s005.xlsx-Expansion_-_MXE-Unnamed_1; iovs-67-11-53_s005.xlsx-Expansion_-_MXE-Unnamed_2
Genes (140): ABCC1 ABHD11 ABHD18 ABI1 ABI3BP ACTN4 ADCK2 AFAP1L2 AGO1 AKAP11 AMBRA1 ANKS3 ANXA2 ARHGEF10L ASCC2 ATP7A ATXN2 BCL2L11 CA12 CAMTA1 CCNT1 CCNYL1 COL4A3 COL8A1 COP1 COPZ2 CRTC2 CRYZ CWF19L1 DBF4 DCAF6 DCLRE1C DDB1 DNAJC10 DONSON DPY19L4 EIF2A ELF2 ELP2 FAM13B FBXO21 FGGY GATAD2A GPT2 GRAMD1C GTF2IRD1 HIVEP2 HNRNPA2B1 HNRNPC INPP5A INTS10 INTS8 IPMK IQCB1 IRF9 IVNS1ABP JMJD1C LARGE1 LDLR LETMD1 LPP LYPLA1 MBD1 MCCC1 MCPH1 MED13L MFF MSI2 MTA1 N4BP2L1 NAPB NCOA6 NFIX NFU1 NKTR NPHP4 NR3C2 NSUN6 NUP58 ORC3 PAK1IP1 PMS1 POGZ POLB POU6F2 PPFIA3 PPRC1 PRKRIP1 PRUNE1 PRUNE2 PSAP PTBP2 PUS7 QTRT2 RALGDS RANBP10 RBBP8 RBM5 REPS1 REV3L RIPOR2 RTKN SCFD1 SENP5 SETX SIPA1L2 SIRT5 SLC20A1 SMG7 SORBS1 SP100 SPATA6 SPIDR SQLE SSBP2 SSBP3 SSH1 TBC1D12 TCAIM TCTN1 TEAD1 TFDP2 TMEM65 TMTC1 TNRC6A TOGARAM1 TRPM7 TTC7A UEVLD UNC119 USP33 WNK1 WSB2 XPNPEP1 ZDHHC20 ZMYND11 ZNF383 ZNF410 ZNF559 ZUP1

Column: iovs-67-11-53_s005.xlsx-Expansion_-_Retained_Intron-Unnamed_1
Genes (277): AARS2 AASS ABCA7 ABHD14A-ACY1 ABHD17C ABTB1 ACAA1 ACAD9 ACADVL AHCYL1 AKNA ALAD ALKBH2 ALS2CL AMDHD2 AMPD2 ANAPC5 AP1G2 AP2M1 AP4M1 AP5Z1 APBB3 ARHGAP32 ARHGEF16 ARL16 ATG16L1 ATG4D ATP5MC1 ATRIP ATXN2L AVIL BAIAP3 BAP1 BRF1 BRSK1 BTBD3 BUD23 C9orf43 CBARP CC2D1B CDK5RAP3 CENPT CFAP298 CFAP70 CGNL1 CHAMP1 CHD6 CIRBP CLK1 CLK3 CLK4 COL12A1 COL1A1 COL4A3 COL7A1 COMMD4 CORO1C CPSF7 CSNK1D CTNNB1 DDX17 DDX3X DDX47 DDX5 DDX51 DGAT1 DHX57 DIPK1B DNAJC19 DPH1 DPP9 ECHDC2 EFHC1 EFNA1 EHMT1 EIF5B ELAC2 ENOSF1 ENTPD4 ERBB3 EXOSC2 EXOSC8 FAAH FAS FBF1 FBN1 FCGRT FIBP FLOT1 FN1 FTSJ3 FUS GBA2 GBGT1 GGCX GLS2 GLYR1 GMPPA GORASP1 GSDMB GSDMD HCFC1R1 HDGF HEXA HLA-B HLA-DRB1 HNRNPH3 HPS1 HPS4 HSP90B1 HYI IDH3A IDH3B IFRD2 IFT27 IL17RA ILK INO80E IRF7 IRF9 ITGA10 KAZN KDM6B KHDC4 KIAA0319L KLHL21 KMT5B KNTC1 LCNL1 LIPE LOC102723564 LOC730098 LRRC51 LYST MAMDC4 MAN2B1 MAPK10 MAPK7 MARS1 MATR3 METTL17 MGP MIF4GD MKS1 MNMIP1 MOV10 MRPS22 MRPS5 MSL3 MTA2 MTX1 MYBBP1A MYO15B MYSM1 NAPB NAPRT NAT10 NDRG2 NDUFA3 NDUFAF3 NECAP1 NEK9 NELFCD NEU1 NFATC4 NKTR NMRAL1 NOL6 NPHP4 NPM2 NT5C3B NUP54 NXF1 PAN2 PCBP4 PEX5 PGM3 PHF1 PHF19 PHKG2 PIAS3 PIGQ PIK3CD PLCD4 PLXNB1 PMPCA PNCK PNKP POLA2 POLG POMT1 PORCN PPP2R5D PPP4R1 PRKAR1A PSMC3IP PTBP2 PWWP3A QTRT1 RAB24 RAB26 RAB3GAP2 RAB4B RAF1 RANGAP1 RBM17 RBM25 RBMX REV1 RGS4 RHBDF2 RHOT2 RHPN1 RIPOR1 RMND1 RMND5B RNF5 RPGR RPL3 RSRP1 RUSC1 SANBR SARS1 SBF1 SCD SEPTIN4 SETX SH3BP2 SIRT7 SLC20A1 SLC25A18 SLC25A22 SLC33A2 SMARCD3 SMPD2 SMS SNX25 SPINT1 SRSF5 SSH3 STAT2 SUN2 SYNE2 TAF1C TAF1D TBC1D9B TBL3 TCTN3 THRAP3 TIMELESS TK2 TMEM120A TMEM138 TMEM80 TNFAIP3 TPM1 TRIM66 TTC14 TTLL3 UBE2O UCK1 UCKL1 ULK3 UPF1 USP40 USP54 VPS28 VPS52 WBP1 WDR45 WDR6 WDR91 WSB1 XAB2 ZBTB35 ZNF280C ZNF598

Column: iovs-67-11-53_s005.xlsx-Expansion_-_Retained_Intron-Unnamed_2
Genes (276): AARS2 AASS ABCA7 ABHD14A-ACY1 ABHD17C ABTB1 ACAA1 ACAD9 ACADVL AHCYL1 AKNA ALAD ALKBH2 ALS2CL AMDHD2 AMPD2 ANAPC5 AP1G2 AP2M1 AP4M1 AP5Z1 APBB3 ARHGAP32 ARHGEF16 ARL16 ATG16L1 ATG4D ATP5MC1 ATRIP ATXN2L AVIL BAIAP3 BAP1 BRF1 BRSK1 BTBD3 BUD23 C9orf43 CBARP CC2D1B CDK5RAP3 CENPT CFAP298 CFAP70 CGNL1 CHAMP1 CHD6 CIRBP CLK1 CLK3 CLK4 COL12A1 COL1A1 COL4A3 COL7A1 COMMD4 CORO1C CPSF7 CSNK1D CTNNB1 DDX17 DDX3X DDX47 DDX5 DDX51 DGAT1 DHX57 DIPK1B DNAJC19 DPH1 DPP9 ECHDC2 EFHC1 EFNA1 EHMT1 EIF5B ELAC2 ENOSF1 ENTPD4 ERBB3 EXOSC2 EXOSC8 FAAH FAS FBF1 FBN1 FCGRT FIBP FLOT1 FN1 FTSJ3 FUS GBA2 GBGT1 GGCX GLS2 GLYR1 GMPPA GORASP1 GSDMB GSDMD HCFC1R1 HDGF HEXA HLA-B HLA-DRB1 HNRNPH3 HPS1 HPS4 HSP90B1 HYI IDH3A IDH3B IFRD2 IFT27 IL17RA ILK INO80E IRF7 IRF9 ITGA10 KAZN KDM6B KHDC4 KIAA0319L KLHL21 KMT5B KNTC1 LCNL1 LIPE LRRC51 LYST MAMDC4 MAN2B1 MAPK10 MAPK7 MARS1 MATR3 METTL17 MGP MIF4GD MKS1 MNMIP1 MOV10 MRPS22 MRPS5 MSL3 MTA2 MTX1 MYBBP1A MYO15B MYSM1 NAPB NAPRT NAT10 NDRG2 NDUFA3 NDUFAF3 NECAP1 NEK9 NELFCD NEU1 NFATC4 NKTR NMRAL1 NOL6 NPHP4 NPM2 NT5C3B NUP54 NXF1 PAN2 PAXX PCBP4 PEX5 PGM3 PHF1 PHF19 PHKG2 PIAS3 PIGQ PIK3CD PLCD4 PLXNB1 PMPCA PNCK PNKP POLA2 POLG POMT1 PORCN PPP2R5D PPP4R1 PRKAR1A PSMC3IP PTBP2 PWWP3A QTRT1 RAB24 RAB26 RAB3GAP2 RAB4B RAF1 RANGAP1 RBM17 RBM25 RBMX REV1 RGS4 RHBDF2 RHOT2 RHPN1 RIPOR1 RMND1 RMND5B RNF5 RPGR RPL3 RSRP1 RUSC1 SANBR SARS1 SBF1 SCD SEPTIN4 SETX SH3BP2 SIRT7 SLC20A1 SLC25A18 SLC25A22 SLC33A2 SMARCD3 SMPD2 SMS SNX25 SPINT1 SRSF5 SSH3 STAT2 SUN2 SYNE2 TAF1C TAF1D TBC1D9B TBL3 TCTN3 THRAP3 TIMELESS TK2 TMEM120A TMEM138 TMEM80 TNFAIP3 TPM1 TRIM66 TTC14 TTLL3 UBE2O UCK1 UCKL1 ULK3 UPF1 USP40 USP54 VPS28 VPS52 WBP1 WDR45 WDR6 WDR91 WSB1 XAB2 ZBTB35 ZNF280C ZNF598

Column: iovs-67-11-53_s005.xlsx-NoExpansion_-_Skipped_Exon-Unnamed_1
Genes (773): AARS1 ABCA5 ABHD18 ABHD5 ABI1 ABI3BP ABLIM1 ACBD4 ACSF3 ACSL1 ACSL3 ACSS2 ACTN4 ADAM15 ADCYAP1R1 ADGRL1 AFDN AFTPH AGO2 AHCTF1 AHI1 AKT2 ALDOC AMBRA1 AMMECR1L AMN1 AMPD2 ANAPC15 ANGPTL4 ANK1 ANKHD1-EIF4EBP3 ANKRD36 ANKRD36C ANKRD6 ANKZF1 ANXA2 AOPEP AP1AR AP1G2 APBB2 APBB3 APOLD1 ARHGAP26 ARHGEF1 ARID4A ARL1 ARMC1 ARMC8 ARMCX2 ARRDC3 ASXL1 ATAD2B ATAT1 ATG4D ATG9A ATM ATOSA ATP6V0A2 ATP7A ATP9B ATXN1 ATXN2 ATXN7 AUH BACH1 BAIAP3 BAZ2A BAZ2B BCAR1 BCL3 BCL9L BCO2 BDP1 BKGD BLOC1S6 BLTP2 BMAL1 BMP1 BOD1 BPTF BRAF BRD1 BRD2 BRD8 BROX BRPF3 BRWD1 BRWD3 BTAF1 BTBD10 BTBD9 C12orf75 C16orf46 C1orf52 C22orf39 C2orf92 CAB39L CACNA1A CACNB4 CALD1 CAMLG CAMTA2 CAPRIN2 CARD19 CC2D1A CCDC112 CCDC134 CCDC148 CCDC174 CCDC7 CCDC82 CCNE1 CCNL1 CCNL2 CCNT1 CCNT2 CCP110 CD164 CD300A CD44 CDCA7L CDK10 CDK12 CDK19 CDK2 CDK20 CDON CDS1 CEMIP CEP170 CEP192 CEP350 CEP43 CHD2 CHD6 CHD8 CHD9 CHPF2 CHSY1 CIAO2A CIDEB CIMAP3 CLIP1 CLIP2 CLK4 CNOT1 COL4A3 COL8A1 COX10 COX6B2 CPLANE1 CPLANE2 CRACR2B CREBBP CRYBG3 CRYZ CSF1 CSGALNACT2 CTDP1 CTSB CUL5 CYRIB DBF4B DCAF1 DCAF6 DCAF8 DCLRE1B DCLRE1C DDB2 DDHD1 DDR1 DDX42 DDX50 DECR1 DEDD2 DEF8 DENND4C DEPDC5 DHRS4 DHX33 DIP2C DLG1 DMAC2 DMPK DMXL1 DNAJB6 DNAJC12 DNAJC19 DNAJC25 DNAJC27 DNAJC6 DNAJC7 DNALI1 DNHD1 DNM2 DNMT1 DOCK5 DSTYK DTNBP1 DUS4L DUSP10 DYNC2H1 DYRK1A DYRK4 DZIP1L ECSIT ECT2 EDEM1 EDRF1 EED EEF1AKMT1 EFHD2 EFNA1 EGLN1 EGLN2 EHMT1 EIF2D EIF3M EIF4G1 EIF4G3 EIF5 ELK1 ELMO2 ELOC ELOVL5 ELP2 ELP3 ENO1 ENTR1 EPB41 EPB41L1 EPB41L2 EPB41L5 EPHA2 EPS15 ERBIN ERC1 ERF ERG ERI3 ERMARD ETNK2 EXOC2 EYA3 FAM13A FAM193A FAM221A FAM222B FAM3A FAM53C FARP1 FARP2 FBXL2 FBXO32 FBXO33 FCF1 FGFR2 FHL2 FIGNL1 FKRP FLOT1 FLT3LG FNDC3A FNIP1 FNIP2 FOSL1 FOXK2 FRMPD1 FRYL FUS FZD6 GALE GALNT6 GAPVD1 GARRE1 GATAD2A GBA2 GCLM GFPT2 GK GNE GOLGA2 GOLGA8B GORAB GPCPD1 GPR107 GRB10 GSN GSTP1 GTF2IRD2B GTF3A GUCD1 GZF1 HBP1 HDAC5 HDAC7 HDLBP HECTD4 HERC1 HGSNAT HM13 HMGN1 HMGXB4 HNRNPH1 HPS4 HPS5 HSD17B14 HSF2BP HSPA14 HTT HYCC1 IFNLR1 IFT122 IGF2BP2 IGHMBP2 IKBIP IL11 IL17RC IQCB1 IQSEC1 IQUB IRAK4 IRF1 IRF3 IST1 ITGA10 ITGA2 ITGB4 ITPRID2 IWS1 KANK2 KDM2A KDM6A KDSR KHNYN KIAA0319L KIF13B KIFC3 KMT2E KPNB1 KRABD3 KSR1 KYAT3 LAMTOR3 LARGE1 LCA5 LCOR LEPROT LMAN2L LMBR1 LPGAT1 LPIN2 LRRC43 LSM2 LURAP1L LZTS3 MACF1 MAEA MAFK MAGI1 MAN1C1 MAP3K10 MAP7D1 MAPK8IP3 MBD5 MBTD1 MCL1 MED12L MED21 MED25 MET METTL3 MFSD8 MGRN1 MICAL2 MICAL3 MIGA1 MIMS1 MLH1 MLLT10 MLX MLXIP MNAT1 MOV10 MPC1 MPP3 MPRIP MRI1 MROH7 MRPL55 MRS2 MSANTD7 MTA1 MTF2 MTHFD2L MTMR14 MTMR2 MTSS2 MTX3 MVK MYCBP2 MYEF2 MYO10 MYO18A MYO7A N4BP1 N4BP2L2 NAA16 NAA35 NAA38 NAB1 NAB2 NADK NAPB NARS1 NAV1 NAXD NBEA NCAPG2 NCKAP5L NCOA1 NCOA6 NDC1 NDRG2 NDUFAF5 NDUFV3 NEBL NECTIN2 NEK1 NEK11 NEU1 NFASC NFKB1 NFKBIE NFKBIZ NHLRC3 NMNAT3 NOL8 NOP58 NPC1 NPHP3 NPHP4 NPIPB4 NPRL2 NQO2 NRG1 NRIP1 NSDHL NSUN2 NSUN4 NUDT22 NUDT4 NUMB NUP54 NUP58 NUP88 ODF2L OFD1 OGA OPN3 ORMDL1 OTUD6B PACSIN2 PAF1 PARL PARP2 PCM1 PDPR PDXDC1 PDZD2 PER1 PER3 PFKFB4 PGM3 PHC2 PHETA1 PHF2 PHF20 PHF20L1 PHKA1 PHTF2 PI4K2A PI4KB PIBF1 PICALM PITPNB PITPNM2 PKM PLAT PLCB4 PLD3 PLEKHA1 PLEKHA2 PLEKHH1 PLEKHH2 PLSCR1 PMPCB PNISR POLB POLR1C POLR1E POMT1 POU2F1 PPARGC1B PPFIBP1 PPIF PPIP5K1 PPP1R13B PPP2R5C PPP4R3B PPRC1 PREPL PRKAG1 PRKDC PRMT7 PROCR PRORP PRUNE1 PRUNE2 PSME3IP1 PSMG1 PSTK PTBP1 PTBP2 PTCH1 PTGDS PTPN23 PVR RAB17 RAB28 RALGAPA2 RANGAP1 RARB RASA1 RASGRP1 RB1CC1 RBIS RBM41 RBM5 RC3H1 RCN3 RELB REV3L REXO2 RFFL RGL1 RHOBTB3 RIN2 RMP64 RNF111 RNF34 RNF38 RNF8 RORA RPL30 RPLP0 RPP40 RPRD2 RPS6KC1 RREB1 RRP12 RSRC2 RTKN RUFY1 RUNX2 RWDD1 RWDD3 SACK1A SAP30BP SCAMP5 SCRIB SDAD1 SEC14L1 SEC16A SEC31A SEC31B SEMA6D SENP5 SERGEF SERPINH1 SETD2 SH3BP1 SH3PXD2A SIK3 SIN3A SIRAL2 SIRT7 SLC15A4 SLC16A12 SLC16A3 SLC20A1 SLC25A25 SLC25A30 SLC26A6 SLC29A1 SLC35A3 SLMAP SMC5 SMCHD1 SMG7 SMO SNRPA1 SNX14 SNX19 SNX25 SORBS1 SORBS2 SORBS3 SP100 SPATA20 SPEN SPG7 SPRY4 SRP9 SRSF7 SSH1 ST7 ST8SIA5 STAU2 STK36 STK40 STRN3 STYXL1 SUCO SUPT20H SYNE1 SYNGAP1 SYNGR2 SYS1 SYTL1 SYTL4 SZRD1 TACC1 TAF11 TAF2 TAFAZZIN TAMM41 TAPT1 TARS2 TARS3 TASOR2 TATDN3 TBC1D13 TBC1D2B TBCK TCERG1 TCTN1 TCTN3 TEAD2 TENT2 TET2 THTPA TIAM2 TINF2 TLE4 TM2D1 TMEM106C TMEM161B TMEM25 TMEM260 TMEM41A TMEM9B TMTC4 TNFRSF12A TNIK TNK2 TNRC6A TNRC6B TOP3A TP53BP1 TP53I13 TPD52L2 TPM2 TPP2 TPRA1 TRAPPC4 TRIM11 TRIM26 TRIM28 TRIM5 TRIM68 TRPM4 TSC1 TSPAN14 TSPYL2 TTC7A TTLL3 TXNRD1 UBE2A UBE3A UBN1 UBP1 UBR3 UBXN11 UBXN2B ULK4 USP12 USP30 USP35 USP4 USP53 USP9X UTP4 VDR VLDLR VPS26C VRK2 VTI1A WARS1 WASHC2A WASHC4 WDFY2 WDFY3 WDR19 WDR26 WDR54 WDR74 WDR75 WHRN WNK1 WSB1 XPO7 YAF2 YPEL5 ZBTB20 ZC3H11A ZC3H18 ZDHHC17 ZDHHC6 ZFYVE1 ZIK1 ZMAT3 ZMYND8 ZNF160 ZNF185 ZNF227 ZNF248 ZNF250 ZNF254 ZNF260 ZNF263 ZNF317 ZNF326 ZNF34 ZNF35 ZNF350 ZNF383 ZNF385A ZNF410 ZNF415 ZNF417 ZNF439 ZNF461 ZNF468 ZNF502 ZNF525 ZNF532 ZNF551 ZNF638 ZNF641 ZNF654 ZNF655 ZNF664 ZNF75A ZNF761 ZNF776 ZNF778 ZNF780B ZNF783 ZNF862 ZNF880 ZSCAN21 ZZEF1
